Paper: PMC7824816
Source: Rummagene, which extracts columns of genes from supplementary tables. Genes are given as human symbols even where the study used another organism, and not in the table's order.

Column: biomedicines-09-00039.nxml--Target
Caption: standard chemotherapy for treatment of patients with metastatic CRCs having EGFR-positive and wild-type KRAS (**Table 1**)  Antibody therapeutics currently in clinical trials or approved by the US FDAEGFRVEGF-AVEGFR2HGFc-METHER2CTLA4PD-1PD-L1
Genes (6): CTLA4, KDR, ERBB2, EGFR, HGF, CD274
